Gene lists read by software from the paper's tables and supplementary files (Rummagene). Names were converted to human gene symbols, whatever the organism studied; row order is not kept.

Genes (12): ATF4, CCR1, CDH11, EDN1, EGR3, IL2RB, LAMA5, PCCA, PFKM, PIM1, PPIG, SH3KBP1
Column: 92-6602535a.nxml--Unnamed_0
Caption: for all the four upregulated genes tested (ATF4, LAMR1 (laminin receptor 1), BTG1, RRM2) (**Table 4**)  Verification of microarray data by quantitative RT–PCR analysisATF4BTG1RRM2LAMR1IGFBPIEPS15PIM1

Paper: PMC2361991
